Paper: PMC4415993
Gene lists read by software from the paper's tables and supplementary files (Rummagene). Names were converted to human gene symbols, whatever the organism studied; row order is not kept.

Column: 125_2015_3552_MOESM21_ESM.xlsx-pathways-5_mM_glucose_serum_free
Caption: (XLSX 19 kb)
Genes (49): ANGPT2 ANGPTL3 AVP BMP4 CALCA CCL17 CCL2 CCL27 CCL7 CFC1 CSF1 CXCL1 CXCL3 CXCL6 EFNA1 EFNB1 EFNB2 FGF1 FGF12 FGF2 FGF23 GRN IAPP IFNG IL22 INS NGF NLGN2 NLGN4X NMB NTN1 NTN4 NTNG1 OSM PMCH PNOC POMC SEMA3E SHH SLIT2 SST TGFB2 TNFSF10 UCN UCN3 VEGFB WNT1 WNT11 WNT9B

Column: 125_2015_3552_MOESM21_ESM.xlsx-pathways-5_mM_glucose_SF_cytokines
Caption: (XLSX 19 kb)
Genes (52): AGT ANGPT2 ANGPTL4 BMP10 BMP4 BMP6 CCK CCL16 CCL20 CD55 CFC1 CRH CSF2 CXCL10 CXCL11 CXCL16 FGF23 FGF3 FRZB GAL GDNF GHRL GRP HBEGF HGF IGF1 IHH IL13 IL15 INS JAG2 NLGN2 NLGN4X NMB NTN4 PMCH POMC PPY PRL SCT SEMA6A SHH SLIT1 SLIT2 SST TFF2 TFF3 TGFA UCN UCN3 VIP WNT1

Column: 125_2015_3552_MOESM21_ESM.xlsx-pathways-5_mM_glucose_SF_thapsigargin
Caption: (XLSX 19 kb)
Genes (45): ANGPT2 AVP BMP10 BMP4 BMP5 CALCA CARTPT CCL2 CCL7 CSF1 CSF2 CXCL1 CXCL14 CXCL16 CXCL6 DLL1 FGF17 FGF23 FGF5 FRZB GDNF GRP IFNG IHH IL33 INS LTB NLGN1 NLGN4X NTN4 OSM PMCH POMC PPY SAA1 SCT SEMA3C SEMA6A SLIT2 TFF2 TGFB2 TNFSF14 UCN VIP WNT1

Column: 125_2015_3552_MOESM21_ESM.xlsx-pathways-5_mM_glucose_SF_palmitate
Caption: (XLSX 19 kb)
Genes (32): BMP10 CALCA CCL11 CSF1 EFNB1 FGF1 FGF17 FGF2 FGF7 FRZB GDF11 GDNF GIP IFNG IGF2 INS JAG2 NLGN1 NTF3 NTF4 NTN1 NTN4 OLFM1 SEMA3C SEMA3E SEMA4A SHH SLIT2 SST TNFSF14 UCN WNT1

Column: 125_2015_3552_MOESM21_ESM.xlsx-pathways-20_mM_glucose_serum_free
Caption: (XLSX 19 kb)
Genes (49): ADM AGT AVP BMP5 CALCA CCL17 CCL2 CRH CSF1 CXCL1 CXCL10 CXCL12 CXCL3 CXCL6 FGF7 FLT3LG FRZB GDF15 GDNF HBEGF IHH IL15 IL7 INHBA INS NLGN1 NLGN2 NPW NPY NTF4 OSM PF4 PGF POMC PRL SCT SEMA3C SEMA6A SLIT2 SLIT3 TGFB2 TNFSF10 TNFSF13B TNFSF14 TNFSF15 TNFSF4 VIP WNT11 WNT5A

Column: 125_2015_3552_MOESM18_ESM.xlsx-10nM-id; 125_2015_3552_MOESM18_ESM.xlsx-0_1_nM-Unnamed_0; 125_2015_3552_MOESM19_ESM.xlsx-day_one_cell_death-factor; 125_2015_3552_MOESM19_ESM.xlsx-day_one_p-values-Factor; 125_2015_3552_MOESM19_ESM.xlsx-day_two_cell_death-factor; and 9 more
Caption: within our library of endogenous ‘biologic’ factors, consisting mostly of recombinant full-length proteins (Figs **2**)  (XLSX 485 kb)
Genes (181): ADIPOQ ADM AGT ANGPT2 ANGPT4 ANGPTL3 ANGPTL4 AVP BDNF BMP1 BMP10 BMP15 BMP2 BMP4 BMP5 BMP6 BMP7 BTC CALCA CARTPT CCK CCL11 CCL16 CCL17 CCL19 CCL2 CCL20 CCL25 CCL26 CCL27 CCL4 CCL5 CCL7 CD55 CFC1 CRH CSF1 CSF2 CSH1 CX3CL1 CXCL1 CXCL10 CXCL11 CXCL12 CXCL13 CXCL14 CXCL16 CXCL2 CXCL3 CXCL6 CXCL8 DLL1 EDN3 EFNA1 EFNA4 EFNA5 EFNB1 EFNB2 EFNB3 EGF FGF1 FGF12 FGF17 FGF18 FGF2 FGF21 FGF23 FGF3 FGF5 FGF7 FGF9 FLT3LG FRZB GAL GAST GCG GDF11 GDF15 GDNF GHRL GIP GRN GRP HBEGF HGF IAPP IFNG IGF1 IGF2 IHH IL10 IL11 IL13 IL15 IL17A IL18 IL1B IL22 IL25 IL27 IL32 IL33 IL4 IL6 IL7 INHA INHBA INS JAG2 LEP LTB MDK MIF NGF NLGN1 NLGN2 NLGN4X NMB NPW NPY NTF3 NTF4 NTN1 NTN4 NTNG1 OLFM1 OSM PDGFA PF4 PGF PMCH PNOC POMC PPY PRL PYY REG3A SAA1 SCG2 SCT SEMA3A SEMA3C SEMA3E SEMA4A SEMA4G SEMA5A SEMA6A SHH SLIT1 SLIT2 SLIT3 SST TAC1 TFF1 TFF2 TFF3 TGFA TGFB1 TGFB2 TGFB3 TNFSF10 TNFSF13B TNFSF14 TNFSF15 TNFSF4 TNFSF9 UCN UCN2 UCN3 VEGFA VEGFB VEGFC VIP WNT1 WNT11 WNT3A WNT4 WNT5A WNT5B WNT7A WNT9B
